Source: Rummagene, which extracts columns of genes from supplementary tables. Genes are given as human symbols even where the study used another organism, and not in the table's order.

Genes (37): AKT3, CD9, CXCL5, DKK3, DNMT3B, DPPA2, DPPA4, ELOVL6, GABRB3, GDF3, GJA1, HSPA4, KLF4, KLF5, LIN28A, LIN28B, MYBL2, MYC, MYCBP, NANOG, PHC1, PHTF2, PIWIL2, POU5F1, PROM1, PRRX1, RET, REXO1, RHOXF1, SALL2, SOX2, TEP1, TERF1, TTLL4, UTF1, ZFP42, ZNF436
Column: mmc4.xls-Sheet1-Table_S3_the_Gene_Sets_for_GSEA

Genes (28): ATP6AP2, CTHRC1, DKK1, FZD1, FZD10, FZD2, FZD4, FZD5, FZD6, FZD7, FZD8, FZD9, IGFBP4, KREMEN1, KREMEN2, LRP5, LRP6, ROR2, RSPO1, RYK, WIF1, WNT1, WNT2, WNT3, WNT3A, WNT5A, WNT7A, WNT7B
Column: mmc4.xls-Sheet1-Unnamed_1

Genes (318): ADGRA2, AMER1, AMER2, AMER3, ANKRD6, APC, APC2, APOE, ASPM, AXIN1, AXIN2, BAMBI, BCL9, BCL9L, BICC1, BMAL1, BMP2, BTRC, CAPRIN2, CAV1, CCAR2, CCNY, CDH2, CDH3, CDK14, CHD8, COL1A1, CSNK1A1, CSNK1A1L, CSNK1D, CSNK1E, CSNK1G1, CSNK1G2, CSNK1G3, CTDNEP1, CTHRC1, CTNNB1, CTNND1, CTNND2, CUL3, CYLD, DAAM2, DAB2, DAB2IP, DACT1, DACT3, DAPK3, DDIT3, DDX3X, DIXDC1, DKK1, DKK2, DKK3, DKK4, DKKL1, DLX5, DRAXIN, DVL1, DVL2, DVL3, EDA, EGF, EGFR, EGR1, EMD, FAM53B, FERMT1, FGF10, FGF8, FGF9, FGFR2, FOLR1, FOXO1, FOXO3, FRAT1, FRAT2, FRZB, FUZ, FZD1, FZD10, FZD2, FZD3, FZD4, FZD5, FZD6, FZD7, FZD8, FZD9, G3BP1, GATA3, GID8, GLI1, GLI3, GNAQ, GPC3, GPRC5B, GREM1, GSK3A, GSK3B, GSKIP, HDAC1, HECW1, IFT20, IGFBP1, IGFBP2, IGFBP4, IGFBP6, ILK, INVS, ISL1, JADE1, JRK, JUP, KANK1, KDM6A, KLF4, KLHL12, KREMEN1, KREMEN2, LATS1, LATS2, LEF1, LGR4, LGR5, LGR6, LIMD1, LRP4, LRP5, LRP6, LRRK1, LRRK2, LZTS2, MAD2L2, MAPK14, MCC, MED12, MESP1, MITF, MKS1, MLLT3, MYH6, NDP, NFKB1, NHERF1, NKD1, NKD2, NKX2-5, NLE1, NOG, NOTCH1, NOTUM, NPHP3, NPHP4, NR4A2, NRARP, OTULIN, PFDN5, PIN1, PLPP3, PORCN, PPM1A, PPP1CA, PRDM15, PRICKLE1, PRKN, PROP1, PSEN1, PSMA1, PSMA2, PSMA3, PSMA4, PSMA5, PSMA6, PSMA7, PSMA8, PSMB1, PSMB10, PSMB11, PSMB2, PSMB3, PSMB4, PSMB5, PSMB6, PSMB7, PSMB8, PSMB9, PSMC1, PSMC2, PSMC3, PSMC4, PSMC5, PSMC6, PSMD1, PSMD10, PSMD11, PSMD12, PSMD13, PSMD14, PSMD2, PSMD3, PSMD4, PSMD5, PSMD6, PSMD7, PSMD8, PSMD9, PSME1, PSME2, PSME3, PSME4, PSMF1, PTEN, PTK7, PTPRO, PTPRU, PYGO1, PYGO2, RAB5A, RAPGEF1, RARG, RBMS3, RBPJ, RBX1, RECK, RNF146, RNF220, ROR2, RSPO1, RSPO2, RSPO3, RSPO4, RUVBL1, RUVBL2, RYK, RYR2, SCEL, SCYL2, SDC1, SDHAF2, SEMA5A, SFRP1, SFRP2, SFRP4, SFRP5, SHH, SHISA6, SIAH2, SMAD3, SMURF2, SNAI2, SOST, SOSTDC1, SOX10, SOX17, SOX2, SOX4, SOX7, SOX9, SRC, STK11, STK3, STK4, SULF2, TBL1X, TBL1XR1, TBX18, TBXT, TCF7, TCF7L1, TCF7L2, TLE1, TLE2, TLE3, TLE4, TLE5, TLE6, TMEM131L, TMEM170B, TMEM198, TMEM64, TMEM88, TNKS, TNKS2, TNN, TRPM4, UBE2B, UBR5, USP34, USP47, USP8, VCP, VPS35, WLS, WNK1, WNK2, WNT1, WNT10A, WNT10B, WNT11, WNT2, WNT2B, WNT3, WNT3A, WNT4, WNT5A, WNT5B, WNT7A, WNT7B, WNT8A, WNT8B, WNT9A, WNT9B, WWTR1, XIAP, YAP1, ZBED3, ZNF703, ZNRF3
Column: mmc4.xls-Sheet1-Unnamed_2

Genes (343): ABL1, ADGRA2, AMER1, AMER2, AMER3, ANKRD6, APC, APC2, APCDD1, APOE, APP, ASPM, ATP6AP2, ATP6V0C, ATP6V1C2, AXIN1, AXIN2, BAMBI, BARX1, BICC1, BMAL1, BMP2, BTRC, CAPRIN2, CAV1, CBFB, CBY1, CCAR2, CCNY, CDC73, CDH2, CDH3, CDK14, CHD8, CITED1, COL1A1, CSNK1A1, CSNK1A1L, CSNK1D, CSNK1E, CSNK1G1, CSNK1G2, CSNK1G3, CSNK2A1, CTDNEP1, CTHRC1, CTNNB1, CTNNBIP1, CTNND1, CTNND2, CUL3, CXXC4, CYLD, DAAM2, DAB2, DAB2IP, DACT1, DACT2, DACT3, DAPK3, DCDC2, DDIT3, DDX3X, DEPDC1B, DISC1, DIXDC1, DKK1, DKK2, DKK3, DKK4, DKKL1, DLX5, DRAXIN, DVL1, DVL2, DVL3, EDA, EGF, EGFR, EGR1, EMD, ESR1, FAM53B, FERMT1, FGF10, FGF9, FGFR2, FOLR1, FOXL1, FOXO1, FOXO3, FOXP3, FRAT1, FRZB, FUZ, FZD1, FZD6, FZD7, FZD9, G3BP1, GID8, GLI1, GLI3, GNAQ, GPC3, GPRC5B, GRB10, GREM1, GSC, GSK3A, GSK3B, GSKIP, HDAC1, HECW1, HHEX, HIC1, HMGXB4, HNF1B, IFT20, IFT80, IGFBP1, IGFBP2, IGFBP4, IGFBP6, ILK, INVS, ISL1, ITGA3, JADE1, JRK, JUP, KANK1, KLHL12, KREMEN1, KREMEN2, LATS1, LATS2, LEF1, LGR4, LGR5, LGR6, LIMD1, LRP1, LRP4, LRP6, LRRK1, LRRK2, LZTS2, MACF1, MAD2L2, MAPK14, MBD2, MCC, MDFI, MDFIC, MESP1, MKS1, MLLT3, NFATC1, NFATC4, NFKB1, NHERF1, NKD1, NKD2, NKX2-5, NLE1, NLK, NOG, NOTCH1, NOTUM, NPHP3, NPHP4, NRARP, NXN, OTULIN, PFDN5, PIN1, PLPP3, PPM1A, PPP1CA, PPP2CA, PPP2R1A, PRDM15, PRICKLE1, PRKN, PSEN1, PSMA1, PSMA2, PSMA3, PSMA4, PSMA5, PSMA6, PSMA7, PSMA8, PSMB1, PSMB10, PSMB11, PSMB2, PSMB3, PSMB4, PSMB5, PSMB6, PSMB7, PSMB8, PSMB9, PSMC1, PSMC2, PSMC3, PSMC4, PSMC5, PSMC6, PSMD1, PSMD10, PSMD11, PSMD12, PSMD13, PSMD14, PSMD2, PSMD3, PSMD4, PSMD5, PSMD6, PSMD7, PSMD8, PSMD9, PSME1, PSME2, PSME3, PSME4, PSMF1, PTK7, PTPRO, PTPRU, RACK1, RAPGEF1, RBMS3, RBPJ, RBX1, RECK, RNF146, RNF220, RNF43, ROR2, RSPO1, RSPO2, RSPO3, RSPO4, RUNX1, RUVBL1, RUVBL2, SALL1, SCEL, SCYL2, SDHAF2, SEMA5A, SENP2, SFRP1, SFRP2, SFRP4, SFRP5, SHH, SHISA2, SHISA6, SIAH2, SIX3, SKI, SMAD3, SMARCA4, SMURF2, SNAI2, SNX3, SOST, SOSTDC1, SOX10, SOX17, SOX2, SOX4, SOX7, SOX9, SPIN1, SRC, STK11, STK3, STK4, SULF1, SULF2, TAX1BP3, TBL1X, TBL1XR1, TBX18, TCF7L1, TCF7L2, TERT, TIAM1, TLE1, TLE2, TLE3, TLE4, TLE5, TLE6, TLR2, TMEM131L, TMEM170B, TMEM198, TMEM237, TMEM64, TMEM88, TNFAIP3, TNKS, TNKS2, TNN, TRABD2A, TRABD2B, TRPM4, TSC2, TSKU, UBE2B, UBR5, USP34, USP47, USP8, VANGL2, VCP, VPS35, WIF1, WLS, WNK1, WNK2, WNT10B, WNT11, WNT3, WNT3A, WNT5A, WNT5B, WWOX, WWTR1, XIAP, YAP1, ZBED3, ZEB2, ZNF703, ZNRF3, ZRANB1
Column: mmc4.xls-Sheet1-Unnamed_3

Genes (42): ADAM17, AXIN1, AXIN2, CCND2, CSNK1E, CTNNB1, CUL1, DKK1, DKK4, DLL1, DVL2, FRAT1, FZD1, FZD8, GNAI1, HDAC11, HDAC2, HDAC5, HEY1, HEY2, JAG1, JAG2, KAT2A, LEF1, MAML1, MYC, NCOR2, NCSTN, NKD1, NOTCH1, NOTCH4, NUMB, PPARD, PSEN2, PTCH1, RBPJ, SKP2, TCF7, TP53, WNT1, WNT5B, WNT6
Column: mmc4.xls-Sheet1-Unnamed_4

Genes (79): ADCY7, APC, AR, AXIN2, BCL9, CACNA1G, CAMK4, CBY1, CCN1, CCND1, CCND2, CDH1, CDKN2A, CDX1, CDX4, CHD8, CTBP1, CTNNB1, CTNNBIP1, CUL1, CXCL8, DKK1, DKK4, DVL3, EP300, FGF4, HBP1, HDAC1, HDAC2, ID2, IGF2BP1, INCENP, JUN, KCNIP4, KLF4, KRT1, LEF1, MDFIC, MED12, MITF, MMP2, MMP9, MT-CO2, MYC, MYF5, MYOG, NCOA2, NEUROG1, PITX2, RUVBL2, SALL4, SFN, SKP1, SMARCA4, SNAI2, SP5, TBL1X, TBL1XR1, TBXT, TCF4, TCF7, TCF7L1, TCF7L2, TERT, TLE1, TLE2, TLE4, TLE5, TNIK, TRRAP, VCAN, XPO1, YWHAB, YWHAE, YWHAG, YWHAH, YWHAQ, YWHAZ, ZCCHC12
Column: mmc4.xls-Sheet1-Unnamed_5

Paper: PMC7674161
